Source: Rummagene, which extracts columns of genes from supplementary tables. Genes are given as human symbols even where the study used another organism, and not in the table's order.

Genes (13): CASP1, CAT, CCL2, CXCL10, CXCL9, GAPDH, GPX4, GSDMD, HMOX1, IL6, NLRP3, SOD1, TJP1
Column: spectrum.01040-26-s0001.docx-0-Gene

Paper: PMC13729176
